Gene lists read by software from the paper's tables and supplementary files (Rummagene). Names were converted to human gene symbols, whatever the organism studied; row order is not kept.

Genes (206): ABCA1 ACOT8 ACSL1 ACSL5 ACTR3B ACVR2A ADCY5 AGPAT1 AK2 AKR1C4 ALCAM ALKBH5 APC BATF BCAT1 BCCIP BID BLMH BMP4 BNIP3L C5AR1 CAPN10 CASP1 CASP6 CCL18 CCL19 CCL2 CCL20 CCL21 CCL22 CCL28 CCL3 CCL4 CCL5 CCL8 CCNB1 CCNE1 CCNG1 CD22 CD36 CDC25A CDK1 CISH CLCA1 CLU CMPK2 COL1A2 COL3A1 CXCL1 CXCL10 CXCL11 CXCL13 CXCL3 CXCL8 CXCL9 CYB5R3 DAPK2 DKK3 DLC1 DMBT1 DNAJB1 DNAJB9 DOCK2 DPP7 DTX3L ECM1 EFEMP1 EGFR EIF4A2 ENO3 FAM117B FASN FBP1 FGF18 FGF19 FKBP1B FLNA FLOT1 FN1 FOXM1 FSCN1 FSTL1 GADD45B GAS6 GNAI3 GNPDA1 GPC1 GPD1 GPRC5B GPX3 GZMB HAX1 HDLBP HES6 HMGCS2 HS2ST1 HSPB1 IGF2BP3 IGFBP3 IL1R2 IL20RB IL23A IL7 INPP4B INSIG2 IRF1 ITGB1 KIF15 KLK10 KRAS KRT6A LGR5 LIF LIMK1 LRRC59 MAP4K4 MAPKAPK3 MBTD1 MCM4 MDM2 MINPP1 MLH1 MMP12 MMP9 MPC1 MPHOSPH6 MSH2 MSH6 MSLN MVD NAT2 NOX1 NT5E NUP62 OAS1 OLFM4 ORAI3 P4HA1 PCSK5 PEA15 PEX14 PGM2 PHYHIPL PIGR PLAU PLK1 PNPLA4 PODXL POLE POSTN PPP1R15A PRELID2 PSMD3 PTEN PTGDR PTGES3 PUS7 RBCK1 RBP1 RHNO1 RHOC RPN2 RPS6KA1 RRP1B S100A10 S100A2 S100A4 SCD SCG2 SEMA3A SEPHS1 SERPINE1 SFRP4 SKAP1 SLC1A5 SLIT2 SMAD4 SPAG4 SPHK1 SPOCK1 SRC SRD5A3 STC2 STMN1 TACSTD2 TAGLN TERF2IP TGFBR2 THBS2 TIMP1 TNFAIP8 TNS1 TP53 TRAF3 UGT2B17 VAMP7 VEGFA VGF VIM WNT11 WWTR1 XDH YTHDC2 YWHAB ZBTB44 ZNF426
Column: 41598_2025_89944_MOESM1_ESM.xls-Sheet1-Unnamed_4; 41598_2025_89944_MOESM1_ESM.xls-Sheet1-Unnamed_5

Paper: PMC11836460
